Gene lists read by software from the paper's tables and supplementary files (Rummagene). Names were converted to human gene symbols, whatever the organism studied; row order is not kept.

Genes (52): ACHE, AEBP2, AFF3, AGBL2, BANK1, BCL7A, CERT1, CLIP1, CRISPLD2, DOCK8, ELAVL4, ELL2, ETV5, EXT1, FOXN3, FOXO3, GDI2, HECA, HSD17B12, IFT38, IMPA2, KAT8, KCTD13, KIF17, KMT2A, MCC, MTSS1, MYO5C, NPAS1, ODC1, PCSK6, PDILT, PLEKHA5, PRKN, RAB1A, RALY, RASA2, SAE1, SBK1, SCARB2, SEC16B, SGSM2, SLC2A2, SLC39A8, SPI1, SUFU, TCF7L2, TTLL4, TUSC3, WWC1, ZC3H4, ZCCHC8
Column: biomolecules-15-00652.nxml-Table_1-Human_Gene

Paper: PMC12108566
